Gene lists read by software from the paper's tables and supplementary files (Rummagene). Names were converted to human gene symbols, whatever the organism studied; row order is not kept.

Genes (11): AKT3, DDIT4, EIF4E, HIF1A, INS, MLST8, PIK3CB, RHEB, RICTOR, STK11, VEGFA
Column: 12918_2016_Article_278.nxml--Gene_symbol
Caption: is determined. Eleven mTOR pathway members show correlation coefficients regarding PFS of > = 0.**4**  Correlation of mTOR members to progression free survivalVEGFADDIT4PIK3CBMLST8STK11RICTORINSRHEBHIF1AAKT3EIF4E

Paper: PMC4836190
